Paper: PMC12492361
Source: Rummagene, which extracts columns of genes from supplementary tables. Genes are given as human symbols even where the study used another organism, and not in the table's order.

Column: ijmsv22p4036.nxml-Table_1-Protein
Genes (8): CD14 CDH17 CEACAM5 CXADR FAM3D KLK1 POGLUT3 SFTPB
